Paper: PMC12037612
Source: Rummagene, which extracts columns of genes from supplementary tables. Genes are given as human symbols even where the study used another organism, and not in the table's order.

Column: Table6.xlsx-Sheet1-Table_S6_46_prognostic_related_genes
Genes (46): ABAT ACOT12 ADH1B AKR1D1 ALDH2 ALDH6A1 ALPL C7 CBFA2T3 CD5L CISH CPEB3 CPN2 CYP4A11 CYP8B1 DNASE1L3 ESR1 F11 F9 FAM149A GLUD1 GLYAT GOLGA6B IGF1 IGFBP4 INHBC INMT IYD MAT1A MOGAT2 N4BP2L1 PCK1 PDE2A PEX11G PNPLA7 PPP1R1A RANBP3L RCAN1 RCL1 SLC46A3 SMIM14 SORD STARD5 TMEM220 UROC1 VIPR1

Column: Table5.xlsx-Sheet1-Table_S5_274_mRNAs_univariate_cox_regression_analysis
Genes (274): ABAT ABLIM3 ACOT12 ACSM5 ACVR1C ADAMTSL2 ADH1B AGBL4 AKR1D1 ALDH1B1 ALDH2 ALDH6A1 ALPL ANTXR2 APOL6 AQP7 ARK2C ART4 ASXL3 ATF3 ATOH8 BACH2 BEND4 BLK BMP10 BMPER C1QTNF7 C7 CALN1 CAMK2B CAMK4 CBFA2T3 CCDC141 CCDC25 CCDC3 CCDC42 CCDC71L CD180 CD274 CD300E CD5L CD69 CDC37L1 CES3 CFL2 CISH CLEC12A CLEC4M CLIC6 CLRN3 CLSTN2 CMBL COL19A1 CPEB3 CPN2 CRISPLD2 CRP CSDC2 CSF1R CSRNP1 CXCL12 CXCL14 CYP4A11 CYP4A22 CYP8B1 DBH DBT DCUN1D3 DHODH DLC1 DLG2 DLGAP2 DNASE1L3 DPF3 DPT DSCAM DSE EGR3 EHD3 EIF4E3 EPB41L4B EPCIP EPHX2 ERVFRD-1 ESR1 EXPH5 F11 F9 FAM13A FAM149A FHL2 FNDC4 FNIP2 FOSB FOXP2 FPR1 FRMD4B FXN GABRP GAS1 GDF6 GLP2R GLUD1 GLYAT GOLGA6A GOLGA6B GPM6A GPR180 GRAMD1C GRIK3 GSTM5 HAS2 HHIP HMOX1 HOGA1 HPS5 HS3ST3B1 IDNK IGF1 IGFBP4 IL1RAP IL2RB IL5RA INHBA INHBC INMT ITGA9 IYD JDP2 KCND3 KCNE1 KCNJ10 KCNJ15 KIAA0040 KIF19 KLF6 KLHL15 LIFR LILRA1 LIPG LPIN2 LRRC4 LRRC55 LRRK2 LYVE1 MAFF MAN1C1 MAT1A MCC MCL1 MFAP3L MFAP4 MMRN1 MOGAT2 MPDZ MPEG1 MRO MTUS2 MYD88 N4BP2L1 NAALADL2 NAMPT NCAM1 NCOA7 NCR1 NEGR1 NFAM1 NGFR NNMT NPBWR1 NR4A3 NRG1 NRXN1 OAS2 PCDH19 PCK1 PDCD1LG2 PDE11A PDE2A PDGFRA PDLIM5 PEX11G PITPNM3 PLAC8 PLCXD3 PLGLB2 PLSCR4 PNPLA7 POU6F2 PPP1R1A PPP1R3B PRIMA1 PRKCB PRRG4 PTGDR PTGIS PTGR3 PTPN3 PTPRD PVALB RANBP3L RASGEF1B RCAN1 RCL1 RIC3 RND1 RND3 RPS6KA6 RSAD2 SACK1F SAMD12 SAMD5 SATB1 SCIMP SCN7A SELE SERPINA1 SERPINA4 SERTAD1 SGCA SGK1 SH2D1B SIK1 SLC19A3 SLC31A1 SLC46A3 SLC4A1 SLC4A4 SLC7A2 SLC7A8 SLC8A1 SLC9A9 SLC9B2 SMIM14 SMPD3 SOCS3 SORD SORL1 SOWAHC SOX10 SOX6 SPTBN2 STARD5 STEAP3 SYNPO2 SYTL5 TCF21 THBS1 TLR4 TMEM154 TMEM220 TMEM25 TMEM26 TMEM47 TNR TRPM8 TSC22D2 TSPAN11 TSPYL5 UGT2B10 UGT2B7 UPK1B UROC1 VIPR1 VMO1 WDR72 WEE1 XCR1 YPEL2 ZBTB21 ZCCHC24 ZEB2 ZFP1 ZFPM2
